Paper: PMC12628022
Gene lists read by software from the paper's tables and supplementary files (Rummagene). Names were converted to human gene symbols, whatever the organism studied; row order is not kept.

Column: mmc2.xlsx-Sheet1-Unnamed_1
Genes (1022): AAAS AANAT AARD ABCB10 ABCC2 ABCD4 ABCG1 ABHD12 ABHD17B ABHD6 ABITRAM ABTB1 ACAD8 ACAT2 ACBD6 ACE ACOX3 ACP6 ACTR5 ADAMTS6 ADAP2 ADCK1 ADCY7 ADPGK AEN AFAP1L1 AHCYL2 AHSA1 AK5 AKR1A1 AKR1B1 ALAS1 ALDH1L1 ALDH3A1 ALG2 ALS2CL AMACR AMPD1 ANAPC5 ANKEF1 ANKRA2 ANKRD24 ANKRD33 ANKRD36 ANXA1 ANXA11 ANXA3 ANXA4 AP2B1 AP2M1 APEH APLN APOE APPL2 AQP3 AREG ARF3 ARHGAP1 ARHGAP17 ARHGAP24 ARHGEF19 ARHGEF3 ARHGEF39 ARL16 ARMC7 ARPC1B ARPC5 ARRDC3 ARSG ASCC1 ASCC2 ASNSD1 ASPG ASPH ASXL3 ATAD3A ATG13 ATG16L1 ATG5 ATG9B ATMIN ATOH8 ATP5F1B ATP5MJ ATP6V0A1 ATP6V1A ATRIP AZIN1 B3GAT1 B4GALT1 B4GALT3 BAG1 BAX BBS7 BCAP31 BCL2L2-PABPN1 BDH1 BEST1 BEST2 BFSP1 BHLHE40 BLMH BLOC1S2 BLVRA BMERB1 BPNT2 BRSK2 BSDC1 BSPRY BTBD6 BTG2 BUB1 BUD23 C10orf88 C14orf93 C1orf174 C1orf226 C4A C4orf33 C5orf34 C6orf120 CA12 CABP1 CACNA1B CACNB3 CALR CAMLG CAPN9 CAPNS1 CARD6 CARD8 CARNMT1 CASP7 CASP9 CBLN3 CC2D1B CCDC106 CCDC136 CCDC28A CCDC28B CCDC74A CCDC74B CCDC81 CCM2L CCN2 CCNB1 CCNH CCNI2 CCT3 CD24 CD55 CD9 CDADC1 CDC123 CDC42SE1 CDC45 CDCA4 CDCA7L CDH26 CDK2AP2 CDKN2C CEBPZ CENPA CENPC CENPK CEP76 CEP95 CERS1 CERS4 CETN2 CFAP141 CFAP157 CFAP43 CFAP70 CFD CHEK2 CHGA CHMP7 CHP1 CHRNA10 CHST1 CHST14 CIRBP CKMT1B CLASRP CLCN4 CLEC18B CLIC2 CLN5 CMTM6 CMTR2 CMYA5 CNIH2 CNN2 CNPPD1 COBL COG1 COG8 COL15A1 COLGALT1 COMMD8 COMMD9 COPG1 COPG2 CORO2B CORO6 COX11 CPNE2 CREB5 CREG1 CRIP2 CRYBB3 CSK CSPP1 CSRNP2 CSTF2 CTNNAL1 CTPS2 CWC25 CXXC5 CYP20A1 CYP26A1 CYP27A1 CYP2D6 CYP3A5 CYP4F2 CYP51A1 CYTH1 CZIB DCAF13 DCHS2 DCK DCTN2 DDX28 DEGS1 DHCR24 DHODH DHRS13 DHX29 DHX32 DIO3 DKK3 DLST DMC1 DMGDH DNAAF10 DNAH1 DNAH2 DNAH5 DNAJA1 DNAJA4 DNAJC11 DNAJC17 DNAJC7 DNAJC9 DOLK DPF1 DPH7 DPP4 DRC4 DSN1 DTNA DYNC1I1 DYNC2I2 DYNC2LI1 DYRK3 DZANK1 E2F2 E2F7 EBP ECT2 EEF1B2 EEF1D EEIG2 EFHC1 EFNA1 EHMT2 EIF2AK3 EIF2B3 EIF2B4 EIF3C EIF3CL EIF3F EIF3I EIF3M EIPR1 ELAC1 ELAC2 ELOA ELOVL6 EMC7 EMILIN1 ENO2 ENPP5 ENSA ENTR1 EPB41L2 EPCAM EPHX1 EPOR EPS15 ERAP2 ERCC6 ERGIC3 ERMP1 ERO1B ETFDH EVC EVL EXOSC7 EXTL2 EYA2 EZH2 FAAH FAHD2B FAM117A FAM24B FAM81A FBL FBLN7 FBXO17 FBXO4 FDFT1 FEN1 FER1L5 FEZ1 FH FHIP1B FIBIN FICD FKBP4 FLACC1 FLT4 FNTB FOLH1 FOSL1 FOXJ3 FREY1 FRMPD2 FST G3BP2 GABRB3 GALNS GALNT18 GANC GATA5 GCH1 GEM GID8 GJA5 GJB7 GLOD4 GLRX3 GM2A GMDS GMPPB GNAL GOLM2 GORAB GOT1 GPATCH3 GPATCH4 GPC3 GPHRA GPHRB GPKOW GPR156 GPR162 GPX1 GPX3 GPX4 GRHL3 GRK3 GRTP1 GSDME GSTO1 GTF2H3 GTF3A GUSB GXYLT2 HACD2 HACL1 HAPLN3 HDAC1 HDAC3 HDAC9 HDGF HDGFL3 HES5 HEXA HEYL HINT1 HIRIP3 HLA-E HMGCL HMGXB4 HNRNPUL1 HOXA11 HSD17B12 HSPA14 HSPA1L HSPA6 HSPB9 HTATIP2 HTATSF1 HTRA2 IDH3B IFFO1 IFT20 IFT46 IFT56 IGDCC3 IKZF4 IL20RB IL21R IL27RA IMP4 ING4 INPP5A INSC INTS10 INTS9 IP6K1 IPO5 IQCB1 IQCC IQCH IQCJ-SCHIP1 IRAK2 IRX6 ISYNA1 IVD JAGN1 JRKL KANSL1 KCMF1 KCNH2 KCTD11 KCTD16 KCTD18 KCTD5 KDM4D KHDRBS3 KHNYN KIF3C KLC4 KLHL10 KLHL12 KPNA2 KRT17 KRT222 KYAT1 L3MBTL4 LAMTOR4 LAPTM4A LAS1L LAYN LCN15 LCP1 LDAH LEFTY1 LEO1 LEPR LGMN LIMD1 LIPH LPCAT1 LRRC39 LRRC40 LRRC42 LRRC47 LRRC59 LRRFIP1 LURAP1L LYAR LZIC LZTR1 MACO1 MACROD2 MAD2L2 MAGED2 MAPK12 MAPK8IP1 MARS2 MCFD2 MCM7 MCOLN3 MDH1 ME2 MED27 MEF2A MELK MICU1 MIS18A MITF MKLN1 MKRN1 MLEC MMD2 MOB4 MOCS3 MPPE1 MPZ MRPL15 MRPL2 MRPL43 MRPL51 MRPL9 MRPS22 MSANTD1 MSRB1 MTERF1 MTG2 MTHFD2 MTIF2 MTMR10 MTMR4 MTUS2 MUC20 MYO19 MYPN NAA60 NADK2 NAGK NAGLU NAP1L1 NAP1L4 NAPB NASP NATD1 NCBP1 NCDN NCK1 NDUFAF5 NDUFAF7 NDUFS2 NECTIN4 NEFL NFASC NFKBIA NGDN NGLY1 NIPA2 NISCH NKIRAS2 NKX1-2 NME1-NME2 NME6 NME7 NME9 NONO NOS1AP NOTCH4 NOX1 NPHP1 NPIPB13 NPIPB6 NPIPB9 NPTN NR2F6 NRDC NSUN4 NT5C3B NT5DC2 NUDC NUF2 NUP85 OCLN ODAD4 ODC1 OIP5 OMA1 ORC3 OSBP2 OSBPL2 OSCP1 OSER1 OSTC OSTF1 OTOP2 OTUB2 OVGP1 P3H1 P4HA3 PABIR2 PABPC1 PABPC3 PADI2 PADI3 PAF1 PAK1 PAMR1 PANK2 PAOX PAQR8 PARD6G PARL PARVB PBK PCID2 PCMT1 PCSK6 PDCD4 PDCL PDE10A PDE9A PDF PDHB PDK1 PDRG1 PDSS1 PERP PFKFB3 PGM1 PHACTR1 PHF19 PI4K2A PIGB PIK3IP1 PIM2 PIP4P1 PJA2 PKIB PLA2G4C PLAAT1 PLAC8 PLAC8L1 PLAUR PLCL1 PLD2 PLSCR1 PMP22 PNKD PNP POGK POLR1C POLR2H POLR2M POLR3E POLR3H POP5 PPA2 PPARG PPFIBP2 PPM1A PPOX PPP1CB PPP2R3C PPP2R5A PPP2R5D PPP3CB PPP3R1 PRCP PRDM13 PRDX5 PRELID1 PRELID3A PRIMPOL PRMT2 PRPF18 PRPS2 PRPSAP2 PRSS27 PSEN1 PSMA5 PSMC5 PSMD6 PSTPIP2 PTAFR PTCD3 PTGER2 PTGES3 PTPN2 PTPRH PTPRN2 PTPRU PYGO2 QRICH1 QTMAN RAB11A RAB20 RAB24 RAB5B RABEP1 RABEPK RABGGTB RABL6 RAD51AP1 RAE1 RALA RALGDS RAP1A RASAL1 RASGEF1B RASL10B RASL11B RASSF1 RASSF4 RBM23 RCBTB2 RDM1 RELL1 RENBP RER1 REXO5 RFPL2 RFXAP RGL2 RHPN2 RILPL2 RIOK2 RIPOR1 RIPOR2 RMND1 RNASEH1 RNF114 RNF123 RNF141 RNF145 RNF146 RNF167 RNF34 RNF43 ROR2 RPL11 RPS6KC1 RRAD RRP15 RUBCN RUNDC3B RUVBL1 RUVBL2 RWDD2B RXYLT1 RYR2 SACK1D SAE1 SAMD13 SAMD4B SANBR SAP130 SAR1B SCARA5 SCARB1 SCART1 SCFD2 SCG5 SDC2 SDHB SEC31A SEC61A2 SECISBP2 SELENOF SELENOH SELENOK SELENOM SELENON SELENOO SELENOS SELENOT SELENOW SEMA3E SEMA4A SEMA4F SEPHS2 SEPTIN4 SERPINI1 SESN1 SFRP4 SGMS1 SH3BGRL SH3BP5L SH3GL3 SHBG SIMC1 SIRAL1 SIRT3 SIRT4 SKAP2 SLC12A4 SLC13A4 SLC18B1 SLC25A15 SLC25A19 SLC25A24 SLC25A36 SLC25A38 SLC25A4 SLC2A8 SLC31A1 SLC35B1 SLC35B3 SLC35G2 SLC39A6 SLC3A2 SLC46A3 SLC4A1AP SLCO6A1 SMAGP SMARCD1 SMCO2 SMCO4 SMIM43 SMPD1 SMPDL3B SMYD2 SNAP91 SNAPC2 SNTG2 SNUPN SNX1 SNX14 SNX3 SNX33 SNX5 SNX7 SORBS2 SORD SOWAHB SOWAHD SPAG1 SPATA20 SPATS2 SPATS2L SPDL1 SPDYE2 SPEF1 SPEF2 SPRY2 SPSB2 SPTBN5 SQOR SRSF11 SSTR3 ST7 STAB1 STAT4 STK16 STK24 STK36 STN1 STOML1 STOX1 STRAP STRIP1 STRN3 STRN4 STS STX17 STX18 STX2 STX3 STX8 STXBP2 STXBP3 STXBP5L SULT1C2 SUMF1 SUMO3 SURF2 SUSD1 SWSAP1 SYCP2L SYN3 SYS1 TAF7L TAF9 TAGLN TAX1BP1 TBC1D8 TBX18 TCEA1 TCEANC TCF25 TCFL5 TDP1 TEAD3 TESK1 TF TFDP2 TFE3 TGFBRAP1 THAP11 THAP3 THAP6 THEMIS2 TIGD2 TIGD3 TIGD6 TIMM44 TINCR TIPARP TK1 TLE5 TLR1 TMC7 TMCC1 TMED9 TMEM100 TMEM107 TMEM121B TMEM182 TMEM186 TMEM229B TMEM236 TMEM268 TMEM50B TMEM51 TMEM63B TNFSF12 TOE1 TOM1 TOMM22 TOMM34 TOR3A TPH1 TRABD TRIM59 TRPV4 TSEN2 TSNAXIP1 TSPAN14 TTC17 TTC38 TTC4 TTLL1 TTLL6 TVP23B TVP23C TXNL4B TXNRD1 TXNRD2 TXNRD3 TYW1B TYW3 UBE2L3 UBE2L5 UBE3C UBE4A UBL4A UBR7 UBTD2 UBTF UBXN2A UBXN2B UCHL1 UCHL3 UCP3 UFD1 UGT8 UHRF2 ULBP3 USF1 USP18 USP2 USP39 VAPA VASH2 VIM VIPAS39 VOPP1 VPS16 VPS33A VPS39 VRK3 VTI1B VWA5A WBP11 WDR24 WDR44 WDR55 WDR70 WIPI1 WRAP73 XAB2 XRCC6 XRRA1 YWHAB ZBED8 ZBTB26 ZBTB42 ZC3H15 ZDHHC16 ZFYVE19 ZFYVE21 ZKSCAN4 ZMYND19 ZNF155 ZNF16 ZNF174 ZNF22 ZNF226 ZNF25 ZNF273 ZNF285 ZNF300 ZNF322 ZNF34 ZNF358 ZNF436 ZNF438 ZNF460 ZNF469 ZNF484 ZNF488 ZNF530 ZNF561 ZNF568 ZNF572 ZNF582 ZNF586 ZNF75D ZNF764 ZNF773 ZNF776 ZNF792 ZNF829 ZNF853 ZNG1C ZNG1F ZSCAN32 ZYG11A

Column: mmc2.xlsx-Sheet1-Unnamed_2
Genes (1023): AAAS AANAT AARD ABCB10 ABCC2 ABCD4 ABCG1 ABHD12 ABHD17B ABHD6 ABITRAM ABTB1 ACAD8 ACAT2 ACBD6 ACE ACOX3 ACP6 ACTR5 ADAMTS6 ADAP2 ADCK1 ADCY7 ADPGK AEN AFAP1L1 AHCYL2 AHSA1 AK5 AKR1A1 AKR1B1 ALAS1 ALDH1L1 ALDH3A1 ALG2 ALS2CL AMACR AMPD1 ANAPC5 ANKEF1 ANKRA2 ANKRD24 ANKRD33 ANKRD36 ANXA1 ANXA11 ANXA3 ANXA4 AP2B1 AP2M1 APEH APLN APOE APPL2 AQP3 AREG ARF3 ARHGAP1 ARHGAP17 ARHGAP24 ARHGEF19 ARHGEF3 ARHGEF39 ARL16 ARMC7 ARPC1B ARPC5 ARRDC3 ARSG ASCC1 ASCC2 ASNSD1 ASPG ASPH ASPRV1 ASXL3 ATAD3A ATG13 ATG16L1 ATG5 ATG9B ATMIN ATOH8 ATP5F1B ATP5MJ ATP6V0A1 ATP6V1A ATRIP AZIN1 B3GAT1 B4GALT1 B4GALT3 BAG1 BAX BBS7 BCAP31 BCL2L2-PABPN1 BDH1 BEST1 BEST2 BFSP1 BHLHE40 BLMH BLOC1S2 BLVRA BMERB1 BPNT2 BRSK2 BSDC1 BSPRY BTBD6 BTG2 BUB1 BUD23 C10orf88 C14orf93 C1orf174 C1orf226 C4A C4orf33 C5orf34 C6orf120 CA12 CABP1 CACNA1B CACNB3 CALR CAMLG CAPN9 CAPNS1 CARD6 CARD8 CARNMT1 CASP7 CASP9 CBLN3 CC2D1B CCDC106 CCDC136 CCDC28A CCDC28B CCDC74A CCDC74B CCDC81 CCM2L CCN2 CCNB1 CCNH CCNI2 CCT3 CD24 CD55 CD9 CDADC1 CDC123 CDC42SE1 CDC45 CDCA4 CDCA7L CDH26 CDK2AP2 CDKN2C CEBPZ CENPA CENPC CENPK CEP76 CEP95 CERS1 CERS4 CETN2 CFAP141 CFAP157 CFAP43 CFAP70 CFD CHEK2 CHGA CHMP7 CHP1 CHRNA10 CHST1 CHST14 CIRBP CKMT1B CLASRP CLCN4 CLEC18B CLIC2 CLN5 CMTM6 CMTR2 CMYA5 CNIH2 CNN2 CNPPD1 COBL COG1 COG8 COL15A1 COLGALT1 COMMD8 COMMD9 COPG1 COPG2 CORO2B CORO6 COX11 CPNE2 CREB5 CREG1 CRIP2 CRYBB3 CSK CSPP1 CSRNP2 CSTF2 CTNNAL1 CTPS2 CWC25 CXXC5 CYP20A1 CYP26A1 CYP27A1 CYP2D6 CYP3A5 CYP4F2 CYP51A1 CYTH1 CZIB DCAF13 DCHS2 DCK DCTN2 DDX28 DEGS1 DHCR24 DHODH DHRS13 DHX29 DHX32 DIO3 DKK3 DLST DMC1 DMGDH DNAAF10 DNAH1 DNAH2 DNAH5 DNAJA1 DNAJA4 DNAJC11 DNAJC17 DNAJC7 DNAJC9 DOLK DPF1 DPH7 DPP4 DRC4 DSN1 DTNA DYNC1I1 DYNC2I2 DYNC2LI1 DYRK3 DZANK1 E2F2 E2F7 EBP ECT2 EEF1B2 EEF1D EEIG2 EFHC1 EFNA1 EHMT2 EIF2AK3 EIF2B3 EIF2B4 EIF3C EIF3CL EIF3F EIF3I EIF3M EIPR1 ELAC1 ELAC2 ELOA ELOVL6 EMC7 EMILIN1 ENO2 ENPP5 ENSA ENTR1 EPB41L2 EPCAM EPHX1 EPOR EPS15 ERAP2 ERCC6 ERGIC3 ERMP1 ERO1B ETFDH EVC EVL EXOSC7 EXTL2 EYA2 EZH2 FAAH FAHD2B FAM117A FAM24B FAM81A FBL FBLN7 FBXO17 FBXO4 FDFT1 FEN1 FER1L5 FEZ1 FH FHIP1B FIBIN FICD FKBP4 FLACC1 FLT4 FNTB FOLH1 FOSL1 FOXJ3 FREY1 FRMPD2 FST G3BP2 GABRB3 GALNS GALNT18 GANC GATA5 GCH1 GEM GID8 GJA5 GJB7 GLOD4 GLRX3 GM2A GMDS GMPPB GNAL GOLM2 GORAB GOT1 GPATCH3 GPATCH4 GPC3 GPHRA GPHRB GPKOW GPR156 GPR162 GPX1 GPX3 GPX4 GRHL3 GRK3 GRTP1 GSDME GSTO1 GTF2H3 GTF3A GUSB GXYLT2 HACD2 HACL1 HAPLN3 HDAC1 HDAC3 HDAC9 HDGF HDGFL3 HES5 HEXA HEYL HINT1 HIRIP3 HLA-E HMGCL HMGXB4 HNRNPUL1 HOXA11 HSD17B12 HSPA14 HSPA1L HSPA6 HSPB9 HTATIP2 HTATSF1 HTRA2 IDH3B IFFO1 IFT20 IFT46 IFT56 IGDCC3 IKZF4 IL20RB IL21R IL27RA IMP4 ING4 INPP5A INSC INTS10 INTS9 IP6K1 IPO5 IQCB1 IQCC IQCH IQCJ-SCHIP1 IRAK2 IRX6 ISYNA1 IVD JAGN1 JRKL KANSL1 KCMF1 KCNH2 KCTD11 KCTD16 KCTD18 KCTD5 KDM4D KHDRBS3 KHNYN KIF3C KLC4 KLHL10 KLHL12 KPNA2 KRT17 KRT222 KYAT1 L3MBTL4 LAMTOR4 LAPTM4A LAS1L LAYN LCN15 LCP1 LDAH LEFTY1 LEO1 LEPR LGMN LIMD1 LIPH LPCAT1 LRRC39 LRRC40 LRRC42 LRRC47 LRRC59 LRRFIP1 LURAP1L LYAR LZIC LZTR1 MACO1 MACROD2 MAD2L2 MAGED2 MAPK12 MAPK8IP1 MARS2 MCFD2 MCM7 MCOLN3 MDH1 ME2 MED27 MEF2A MELK MICU1 MIS18A MITF MKLN1 MKRN1 MLEC MMD2 MOB4 MOCS3 MPPE1 MPZ MRPL15 MRPL2 MRPL43 MRPL51 MRPL9 MRPS22 MSANTD1 MSRB1 MTERF1 MTG2 MTHFD2 MTIF2 MTMR10 MTMR4 MTUS2 MUC20 MYO19 MYPN NAA60 NADK2 NAGK NAGLU NAP1L1 NAP1L4 NAPB NASP NATD1 NCBP1 NCDN NCK1 NDUFAF5 NDUFAF7 NDUFS2 NECTIN4 NEFL NFASC NFKBIA NGDN NGLY1 NIPA2 NISCH NKIRAS2 NKX1-2 NME1-NME2 NME6 NME7 NME9 NONO NOS1AP NOTCH4 NOX1 NPHP1 NPIPB13 NPIPB6 NPIPB9 NPTN NR2F6 NRDC NSUN4 NT5C3B NT5DC2 NUDC NUF2 NUP85 OCLN ODAD4 ODC1 OIP5 OMA1 ORC3 OSBP2 OSBPL2 OSCP1 OSER1 OSTC OSTF1 OTOP2 OTUB2 OVGP1 P3H1 P4HA3 PABIR2 PABPC1 PABPC3 PADI2 PADI3 PAF1 PAK1 PAMR1 PANK2 PAOX PAQR8 PARD6G PARL PARVB PBK PCID2 PCMT1 PCSK6 PDCD4 PDCL PDE10A PDE9A PDF PDHB PDK1 PDRG1 PDSS1 PERP PFKFB3 PGM1 PHACTR1 PHF19 PI4K2A PIGB PIK3IP1 PIM2 PIP4P1 PJA2 PKIB PLA2G4C PLAAT1 PLAC8 PLAC8L1 PLAUR PLCL1 PLD2 PLSCR1 PMP22 PNKD PNP POGK POLR1C POLR2H POLR2M POLR3E POLR3H POP5 PPA2 PPARG PPFIBP2 PPM1A PPOX PPP1CB PPP2R3C PPP2R5A PPP2R5D PPP3CB PPP3R1 PRCP PRDM13 PRDX5 PRELID1 PRELID3A PRIMPOL PRMT2 PRPF18 PRPS2 PRPSAP2 PRSS27 PSEN1 PSMA5 PSMC5 PSMD6 PSTPIP2 PTAFR PTCD3 PTGER2 PTGES3 PTPN2 PTPRH PTPRN2 PTPRU PYGO2 QRICH1 QTMAN RAB11A RAB20 RAB24 RAB5B RABEP1 RABEPK RABGGTB RABL6 RAD51AP1 RAE1 RALA RALGDS RAP1A RASAL1 RASGEF1B RASL10B RASL11B RASSF1 RASSF4 RBM23 RCBTB2 RDM1 RELL1 RENBP RER1 REXO5 RFPL2 RFXAP RGL2 RHPN2 RILPL2 RIOK2 RIPOR1 RIPOR2 RMND1 RNASEH1 RNF114 RNF123 RNF141 RNF145 RNF146 RNF167 RNF34 RNF43 ROR2 RPL11 RPS6KC1 RRAD RRP15 RUBCN RUNDC3B RUVBL1 RUVBL2 RWDD2B RXYLT1 RYR2 SACK1D SAE1 SAMD13 SAMD4B SANBR SAP130 SAR1B SCARA5 SCARB1 SCART1 SCFD2 SCG5 SDC2 SDHB SEC31A SEC61A2 SECISBP2 SELENOF SELENOH SELENOK SELENOM SELENON SELENOO SELENOS SELENOT SELENOW SEMA3E SEMA4A SEMA4F SEPHS2 SEPTIN4 SERPINI1 SESN1 SFRP4 SGMS1 SH3BGRL SH3BP5L SH3GL3 SHBG SIMC1 SIRAL1 SIRT3 SIRT4 SKAP2 SLC12A4 SLC13A4 SLC18B1 SLC25A15 SLC25A19 SLC25A24 SLC25A36 SLC25A38 SLC25A4 SLC2A8 SLC31A1 SLC35B1 SLC35B3 SLC35G2 SLC39A6 SLC3A2 SLC46A3 SLC4A1AP SLCO6A1 SMAGP SMARCD1 SMCO2 SMCO4 SMIM43 SMPD1 SMPDL3B SMYD2 SNAP91 SNAPC2 SNTG2 SNUPN SNX1 SNX14 SNX3 SNX33 SNX5 SNX7 SORBS2 SORD SOWAHB SOWAHD SPAG1 SPATA20 SPATS2 SPATS2L SPDL1 SPDYE2 SPEF1 SPEF2 SPRY2 SPSB2 SPTBN5 SQOR SRSF11 SSTR3 ST7 STAB1 STAT4 STK16 STK24 STK36 STN1 STOML1 STOX1 STRAP STRIP1 STRN3 STRN4 STS STX17 STX18 STX2 STX3 STX8 STXBP2 STXBP3 STXBP5L SULT1C2 SUMF1 SUMO3 SURF2 SUSD1 SWSAP1 SYCP2L SYN3 SYS1 TAF7L TAF9 TAGLN TAX1BP1 TBC1D8 TBX18 TCEA1 TCEANC TCF25 TCFL5 TDP1 TEAD3 TESK1 TF TFDP2 TFE3 TGFBRAP1 THAP11 THAP3 THAP6 THEMIS2 TIGD2 TIGD3 TIGD6 TIMM44 TINCR TIPARP TK1 TLE5 TLR1 TMC7 TMCC1 TMED9 TMEM100 TMEM107 TMEM121B TMEM182 TMEM186 TMEM229B TMEM236 TMEM268 TMEM50B TMEM51 TMEM63B TNFSF12 TOE1 TOM1 TOMM22 TOMM34 TOR3A TPH1 TRABD TRIM59 TRPV4 TSEN2 TSNAXIP1 TSPAN14 TTC17 TTC38 TTC4 TTLL1 TTLL6 TVP23B TVP23C TXNL4B TXNRD1 TXNRD2 TXNRD3 TYW1B TYW3 UBE2L3 UBE2L5 UBE3C UBE4A UBL4A UBR7 UBTD2 UBTF UBXN2A UBXN2B UCHL1 UCHL3 UCP3 UFD1 UGT8 UHRF2 ULBP3 USF1 USP18 USP2 USP39 VAPA VASH2 VIM VIPAS39 VOPP1 VPS16 VPS33A VPS39 VRK3 VTI1B VWA5A WBP11 WDR24 WDR44 WDR55 WDR70 WIPI1 WRAP73 XAB2 XRCC6 XRRA1 YWHAB ZBED8 ZBTB26 ZBTB42 ZC3H15 ZDHHC16 ZFYVE19 ZFYVE21 ZKSCAN4 ZMYND19 ZNF155 ZNF16 ZNF174 ZNF22 ZNF226 ZNF25 ZNF273 ZNF285 ZNF300 ZNF322 ZNF34 ZNF358 ZNF436 ZNF438 ZNF460 ZNF469 ZNF484 ZNF488 ZNF530 ZNF561 ZNF568 ZNF572 ZNF582 ZNF586 ZNF75D ZNF764 ZNF773 ZNF776 ZNF792 ZNF829 ZNF853 ZNG1C ZNG1F ZSCAN32 ZYG11A
